Paper: PMC5183126
Source: Rummagene, which extracts columns of genes from supplementary tables. Genes are given as human symbols even where the study used another organism, and not in the table's order.

Column: peerj-04-2775-s004.xlsx-Sheet1-Column1; peerj-04-2775-s004.xlsx-Sheet1-Column4; peerj-04-2775-s004.xlsx-Sheet1-Column7; peerj-04-2775-s004.xlsx-Sheet1-Column10; peerj-04-2775-s004.xlsx-Sheet1-Column13; and 1 more
Caption: list of all nodes and their centrality measurements are prepared in Tables S3 and **S4**  Six centrality measures for nodes in PBMCs QQPPI network  Click here for additional data file
Genes (439): AAGAB AAR2 AASDHPPT ABCB1 ABI3 ACLY ACOT7 ACP1 ACP6 ACTB ADAM33 AGER ALDH18A1 ALYREF ANXA6 AP2B1 APEH ARID3A ARID5A ARID5B ARL6IP5 ARMC6 ARPC2 ARPC4 ARSB ASH2L ATF7IP ATG10 ATP13A2 ATP5F1C ATP6V1E1 ATP6V1G1 ATXN10 B2M BABAM1 BAZ1B BCAS3 BCCIP BCL2L1 BIN1 BIN2 BOLA1 BTBD6 C12orf76 C3 CALM1 CAMK2G CAPN10 CASP3 CASP8 CASP8AP2 CASP9 CCL4 CCND2 CCR5 CCR7 CCT5 CCT8 CD2 CD247 CD2BP2 CD5 CD82 CDC37 CDC37L1 CDK13 CDK18 CDK2 CDKN1A CHCHD2 CHMP2B CKAP5 CLEC7A CMSS1 CNNM3 COMMD6 COPS3 CORO1B CRBN CRCP CREB3 CREM CRYM CRYZ CTNNB1 CUL4A CYB561 DAP3 DAXX DAZAP2 DBI DDX20 DHRS1 DHX15 DIP2B DNASE1L3 DOCK4 DRG1 DTX3 DUT DXO DYRK4 EAPP EIF2AK1 EIF2B2 EIF3C EIF3D EIF3M EIF5A EOMES EPSTI1 ERP27 EXT2 F8 FADD FAM162A FANCF FARS2 FARSA FAS FASLG FBH1 FBXL14 FBXL3 FBXW4 FH FHL2 FIBCD1 FLNB FLOT1 FYN GAA GALNT12 GANAB GATA3 GBP1 GFI1 GGA1 GLRX3 GLUD1 GNAI1 GNG2 GON7 GOT1 GP1BA GTF2B GTF3C1 GTF3C5 GTPBP2 GTPBP3 GZMA GZMB GZMH H2AX HAUS1 HAUS8 HBP1 HEATR3 HERC1 HERC5 HERC6 HLA-B HLA-E HNRNPH1 HNRNPM HSD17B10 HSP90AB1 HSPH1 IARS1 ICA1 ICAM2 ID3 IDH3G IFIT1 IFIT2 IFIT3 IFIT5 IKBKE IKZF3 IKZF4 IL16 IL18 IL2RG IL3RA IL7 IL7R ILK INTS3 IRF1 IRF3 IRF7 IRF9 ISG15 JUN KIF13A KLRD1 LANCL2 LAT LCN2 LDLRAP1 LEF1 LGMN LRPPRC LRRFIP2 LUC7L2 MAGED1 MAGED2 MAL MANF MAP3K3 MAP3K5 MAP4K1 MAP4K2 MAPRE2 MBP MCM6 MCRS1 MDN1 MED12 MED22 MED28 MEF2A MICU1 MLEC MORF4L2 MPRIP MRFAP1L1 MRPL40 MRPL43 MRPS14 MRPS22 MSH2 MX1 MYC MYH9 MYO1C MZT2B NAE1 NAIP NCOA5 NDC80 NDUFA13 NDUFA9 NDUFAB1 NFKB1 NIF3L1 NOA1 NOC2L NPRL2 NRBP1 NT5C3A NUDT2 NUDT3 NUMBL NUP188 NUP62 OPHN1 ORC4 ORC6 OTUD5 PABPC1 PACSIN1 PACSIN2 PADI2 PAICS PARP1 PARP10 PARVB PBX2 PBXIP1 PCCA PCED1B PCGF1 PEBP1 PFDN1 PFKL PFKP PHF21A PIH1D1 PLEK PNP POLA2 POLD2 PPIB PPP1R10 PPP1R7 PPP2R2B PRAG1 PRF1 PRIM1 PRKCH PRKCQ PRMT1 PRORP PRPF19 PSMA1 PSMA2 PSMA7 PSMB10 PSMB3 PSMD3 PSMD4 PSME4 PSMG2 PTPN12 PTPN14 RAB3IL1 RAD23A RAD54B RALGAPA1 RBM19 RBX1 RCN2 RFC4 RIGI RIMS3 RNF167 RNF38 RNF4 RNPS1 RPL31 RPL38 RPN2 RPS7 RUNX3 RUVBL1 S100A8 S1PR1 SACK1D SAFB SEC61A1 SEC61G SELP SELPLG SERPING1 SF1 SF3A1 SF3B3 SH2D1A SH2D2A SLAMF1 SLAMF6 SLAMF7 SLC2A3 SLC41A3 SLIRP SMAD7 SMOC1 SMURF1 SMYD3 SMYD4 SNRPB SNU13 SNX12 SNX9 SOCS3 SOX13 SP1 SPATA2 SPRED1 SPTAN1 SRRT STAT1 STAT6 STK40 SUV39H1 TAB3 TAF9 TAGLN2 TAP1 TAP2 TBC1D10C TBCB TBX21 TCL1A TDP1 TDRD7 TFG TGFBR2 THAP7 TIRAP TMEM126B TNRC6C TOPORS TOR1B TP53RK TRA2A TREX1 TRIB2 TRIM32 TRIM46 TRIM69 TRIP10 TRMO TRMT10C TRMT112 TSG101 TTLL5 TUBA1B TUBA1C TUBB TUBB3 TUBB4B TUBB6 TUBGCP4 TXN2 TXNDC17 UACA UBE2L3 UBE2M UBE2O UBQLN4 UBR2 UGGT2 UNC45A UPF1 UQCC2 URM1 USF2 USP11 USP7 VAV2 VRK3 WBP11 WDR1 WDR70 WDTC1 XPO6 XRCC5 XRN2 ZBTB18 ZC3H7B ZCCHC17 ZNF235 ZNF440 ZNF518A ZNF580 ZNF587 ZNF670

Column: peerj-04-2775-s002.xlsx-Sheet1-g_n
Caption: in Table S1 for the MS vs. control comparison in CSF cells, and in **Table S2**  Supplementary file 2Annotated differentially expressed probe sets in PBMCs  Click here for additional data file
Genes (1075): AAGAB AAR2 AASDHPPT ABCB1 ABHD15 ABI3 ABITRAM ABT1 ACLY ACOT7 ACP1 ACP2 ACP6 ACRBP ACTB ACTR10 ADA ADAM17 ADAM33 ADGRG5 ADH4 ADIPOR2 ADPRM ADSS1 AGAP4 AGBL5 AGER AKR1C3 ALDH18A1 ALYREF AMIGO1 ANKRD13A ANKRD33B ANKRD49 ANO5 ANXA2R ANXA6 AP2B1 APBA2 APBA3 APEH APOBEC3G ARHGAP15 ARHGEF10L ARHGEF26 ARID3A ARID5A ARID5B ARL14EP ARL16 ARL2 ARL2BP ARL6IP5 ARMC6 ARNT ARPC2 ARPC4 ARSB ARV1 ASB8 ASF1A ASH2L ASTE1 ATF7IP ATG10 ATL2 ATP10A ATP13A1 ATP13A2 ATP5F1C ATP6V1E1 ATP6V1G1 ATP8B1 ATP8B2 ATXN10 AVEN AVL9 B2M B4GALT1 B4GALT3 BABAM1 BARX2 BATF BAZ1B BBLN BCAS3 BCCIP BCL2L1 BET1 BEX2 BICDL1 BIN1 BIN2 BOD1 BOLA1 BOLA2 BTBD18 BTBD6 BTD BTLA BTN3A2 BTN3A3 C12orf75 C12orf76 C19orf25 C19orf33 C1orf198 C1orf21 C3 C4orf33 C9orf40 CA2 CA5B CACNB2 CALM1 CAMK2G CAP1 CAPN10 CARD19 CASP3 CASP8 CASP8AP2 CASP9 CAV2 CCDC126 CCDC152 CCDC167 CCDC50 CCDC51 CCL4 CCND2 CCR5 CCR7 CCR9 CCT5 CCT8 CD101 CD1C CD2 CD247 CD274 CD2BP2 CD300C CD38 CD3G CD5 CD52 CD6 CD7 CD82 CD8A CDC37 CDC37L1 CDC42BPB CDK13 CDK18 CDK2 CDKN1A CDPF1 CEMIP2 CENPT CEP135 CETN2 CFAP161 CFAP298 CFAP410 CHCHD1 CHCHD2 CHI3L2 CHMP2B CHMP4B CHMP7 CHST15 CISD1 CKAP5 CLEC2B CLEC4C CLEC7A CLINT1 CMC4 CMPK2 CMSS1 CNNM3 CNPPD1 CNTLN CNTROB COA8 COL18A1 COLEC12 COMMD6 COPS3 CORO1A CORO1B COX7C CRBN CRCP CREB3 CREM CRTC3 CRYM CRYZ CSNK1D CSNK1G2 CST7 CTNNB1 CUL4A CWC15 CXCL1 CXCL10 CXCR3 CXCR6 CXorf65 CYB561 CYP3A4 CYP4F3 CYP4V2 CYTH1 DAP3 DAXX DAZAP2 DBI DDX20 DENND2D DENND5A DERL3 DHRS1 DHX15 DIP2B DISP3 DNAAF5 DNAH6 DNASE1L3 DOCK4 DPH7 DRC2 DRG1 DTX3 DUSP5 DUSP7 DUT DXO DYRK4 EAPP ECE1 EEF1E1 EGF EIF2AK1 EIF2B2 EIF3C EIF3D EIF3M EIF5A ELMO1 ELOA ELOVL1 EMC8 EME1 EMILIN1 ENPP2 EOMES EPSTI1 ERP27 ETFDH EVI5L EXOSC9 EXT2 EXTL2 F8 FADD FAM117A FAM149B1 FAM161B FAM162A FAM171A1 FAM32A FAM76B FAM78A FANCF FARS2 FARSA FAS FASLG FBH1 FBLIM1 FBLN5 FBXL14 FBXL3 FBXO5 FBXO8 FBXW12 FBXW4 FCMR FCRLB FGD4 FGD6 FGF17 FGFBP3 FH FHL2 FIBCD1 FLNB FLOT1 FLT3LG FNIP1 FNIP2 FRYL FSD1L FYN GAA GALM GALNT12 GALNT2 GALNT3 GALT GAMT GANAB GATA3 GBP1 GBP5 GCNT2 GCSAM GFI1 GFI1B GGA1 GIMAP6 GIN1 GJA1 GK5 GLIS1 GLRX3 GLUD1 GMFG GMPPA GNAI1 GNB1L GNG2 GNL3L GNPDA2 GON7 GOT1 GP1BA GPATCH3 GPATCH4 GPM6A GPN2 GPR146 GPR171 GPR18 GPR68 GRAP2 GSDME GSX2 GTF2B GTF3C1 GTF3C5 GTPBP2 GTPBP3 GTSF1 GYPC GZMA GZMB GZMH GZMK H2AX HACD3 HAUS1 HAUS8 HBP1 HCST HDHD3 HEATR3 HEATR5B HECTD2 HECTD4 HELZ2 HERC1 HERC5 HERC6 HINT3 HIVEP2 HLA-B HLA-E HNRNPH1 HNRNPM HOPX HSBP1L1 HSD17B1 HSD17B10 HSP90AB1 HSPH1 HYLS1 IARS1 ICA1 ICAM2 ICOS ID3 IDH3G IDI1 IDO1 IFFO2 IFI27 IFI44 IFI44L IFI6 IFIT1 IFIT2 IFIT3 IFIT5 IFITM1 IFNG IFT46 IFT81 IFT88 IKBKE IKZF3 IKZF4 IL16 IL18 IL18RAP IL27RA IL2RG IL32 IL3RA IL7 IL7R ILK INPP4B INPP5E INTS3 IRAG2 IRF1 IRF3 IRF7 IRF9 ISG15 ISOC1 ITGA4 ITGB7 ITM2A ITPR3 IWS1 JUN JUND KANSL3 KAT6B KCP KDELR1 KIAA0586 KIAA1671 KICS2 KIF13A KIF21B KIF2C KIFAP3 KLHL2 KLRD1 KLRG1 KRT72 L2HGDH LAMP5 LANCL2 LAT LBH LCN2 LDAF1 LDAH LDLRAP1 LEF1 LEPROTL1 LGALS12 LGMN LILRA4 LIMD2 LINS1 LIX1L LMBRD1 LMCD1 LMF1 LOC389831 LONRF1 LPAR6 LPCAT4 LRPPRC LRRC14 LRRC37A3 LRRC39 LRRC71 LRRC8A LRRFIP2 LSM14B LTK LUC7L2 LXN LYLDT1 MACROD1 MAD2L1BP MAGED1 MAGED2 MAGEH1 MAK16 MAL MANF MANSC1 MAP3K3 MAP3K5 MAP4K1 MAP4K2 MAPRE2 MATCAP1 MB21D2 MBP MCM6 MCRS1 MDN1 MED12 MED16 MED22 MED28 MEF2A METTL15 METTL16 METTL17 MFN2 MFSD2A MGAT4B MICU1 MINPP1 MLEC MORF4L2 MPRIP MRFAP1L1 MRPL10 MRPL13 MRPL21 MRPL24 MRPL36 MRPL40 MRPL43 MRPL46 MRPL49 MRPS14 MRPS22 MRPS25 MRPS33 MRPS35 MRS2 MSH2 MST1 MT1F MTAP MTCP1 MTERF1 MTG2 MTLN MTMR9 MTRF1L MTRR MTSS2 MX1 MX2 MXRA7 MYC MYH9 MYL11 MYO1C MZT2B NAA38 NACC2 NAE1 NAIF1 NAIP NBDY NBEAL1 NCEH1 NCOA5 NCOR2 NDC80 NDUFA11 NDUFA13 NDUFA6 NDUFA9 NDUFAB1 NDUFV1 NELL2 NFATC1 NFKB1 NFKBID NGRN NHLRC3 NHS NHSL1 NIF3L1 NME6 NOA1 NOB1 NOC2L NOM1 NOP2 NPM3 NPRL2 NRBP1 NSA2 NSG1 NSUN5 NT5C3A NUDT13 NUDT15 NUDT2 NUDT3 NUDT9 NUMBL NUP188 NUP62 NVL NYX OAS2 OAS3 OCIAD2 OGFR OPHN1 ORC4 ORC6 OSBPL7 OTUD5 OXSM OXSR1 P2RY14 PABPC1 PACSIN1 PACSIN2 PADI2 PAGR1 PAICS PANK4 PAQR7 PAQR8 PARP1 PARP10 PARP9 PARVB PATL1 PATL2 PBX2 PBX4 PBXIP1 PCBD2 PCBP4 PCCA PCED1B PCGF1 PDGFD PDK3 PEBP1 PECR PER2 PFDN1 PFKL PFKP PGF PHEX PHF21A PHF5A PHLPP2 PIGV PIH1D1 PIK3IP1 PLAAT4 PLEK PLEKHF1 PLEKHM3 PLGRKT PNP PNPT1 PODNL1 POLA2 POLD2 POP7 PPA1 PPARGC1B PPIB PPIE PPIH PPM1J PPP1R10 PPP1R11 PPP1R35 PPP1R7 PPP1R8 PPP2R2B PRAG1 PRF1 PRIM1 PRKCH PRKCQ PRMT1 PRMT7 PRORP PRPF19 PRPS1 PRR14 PRRT2 PSMA1 PSMA2 PSMA7 PSMB10 PSMB3 PSMD3 PSMD4 PSME4 PSMG2 PTCRA PTPN12 PTPN14 PTPRA PTPRCAP PTRH1 PUM3 PUS10 PUS3 PVRIG PYCR2 QNG1 QTRT1 RAB15 RAB33A RAB3IL1 RAB8A RAD23A RAD51C RAD54B RALGAPA1 RALGDS RAMAC RAPH1 RASA3 RASGEF1B RBM15B RBM19 RBM22 RBM34 RBM41 RBX1 RCAN1 RCN2 RECQL5 REXO2 RFC4 RFX5 RGCC RGL4 RGS3 RIDA RIGI RILPL1 RIMS3 RIN2 RNF167 RNF181 RNF217 RNF38 RNF4 RNPS1 RORC RP2 RPA4 RPAIN RPE RPL31 RPL38 RPN2 RPS7 RPUSD2 RRP12 RSAD2 RSKR RTP4 RUNDC3B RUNX3 RUVBL1 S100A8 S100Z S1PR1 S1PR4 S1PR5 SACK1D SAFB SAMD4B SAMD9 SCAMP3 SCARF1 SCN1B SCO1 SDHC SEC61A1 SEC61G SELP SELPLG SERGEF SERINC3 SERPINB6 SERPINF1 SERPING1 SERPINI1 SF1 SF3A1 SF3B3 SFT2D3 SGSM3 SH2D1A SH2D2A SHQ1 SIGLEC15 SIRPG SIT1 SLA2 SLAMF1 SLAMF6 SLAMF7 SLC10A7 SLC11A2 SLC22A3 SLC25A16 SLC25A23 SLC25A38 SLC2A3 SLC2A4RG SLC35A1 SLC35D4 SLC39A8 SLC41A3 SLC5A6 SLC60A2 SLC6A13 SLC6A6 SLC7A5 SLC7A8 SLC8A1 SLC9D1 SLIRP SLITRK4 SMAD7 SMIM5 SMOC1 SMOX SMPD3 SMURF1 SMYD3 SMYD4 SNPH SNRPB SNU13 SNX12 SNX9 SOCS3 SOX13 SP1 SP140 SP4 SPATA2 SPATS2L SPOCK2 SPRED1 SPTAN1 SRRT ST3GAL6 STAMBP STAT1 STAT4 STAT6 STK11IP STK40 STOML2 STXBP3 STYX SUCNR1 SULT1C2 SUPT4H1 SUPV3L1 SUSD3 SUV39H1 SYAP1 SYMPK SYTL2 SZRD1 TAB3 TAF1 TAF11 TAF9 TAGLN2 TAP1 TAP2 TAPT1 TAS2R14 TASL TBC1D10C TBC1D30 TBCB TBX21 TCEAL8 TCL1A TCTN3 TDP1 TDRD7 TDRD9 TECPR1 TEX261 TFG TGFBR2 THAP7 THYN1 TIMELESS TIMM10 TIMM10B TIRAP TKTL1 TLCD4 TM6SF1 TM9SF1 TMBIM1 TMCO6 TMED6 TMEM109 TMEM126B TMEM185B TMEM187 TMEM204 TMEM216 TMEM223 TMEM250 TMEM40 TMEM50A TMTC2 TNFRSF21 TNRC6C TOGARAM2 TOM1L2 TOMM40L TOMM5 TOPORS TOR1B TP53I13 TP53RK TPGS2 TPRA1 TRA2A TRAT1 TREX1 TRIAP1 TRIB2 TRIM32 TRIM46 TRIM69 TRIP10 TRMO TRMT10C TRMT112 TRMT5 TRPV2 TSG101 TSPAN2 TSPAN32 TSPAN5 TTC1 TTLL5 TUBA1B TUBA1C TUBB TUBB3 TUBB4B TUBB6 TUBGCP4 TUSC1 TXN2 TXNDC17 TXNIP TXNL4B TYW3 TZMP1 UACA UBAP2 UBE2L3 UBE2M UBE2O UBE2T UBFD1 UBQLN4 UBR2 UBXN4 UBXN6 UFSP2 UGCG UGGT2 UNC45A UPF1 UQCC2 UQCC4 UQCC6 UQCRQ URM1 USF2 USP11 USP28 USP7 UTP20 VAV2 VENTX VEPH1 VPS26C VPS37B VPS50 VRK3 VWA5A WBP11 WDFY1 WDPCP WDR1 WDR54 WDR70 WDTC1 XAF1 XPC XPO6 XRCC2 XRCC5 XRN2 YAE1 YJU2 YJU2B ZBED6 ZBTB18 ZBTB38 ZBTB5 ZC3H7B ZCCHC17 ZCCHC18 ZDHHC12 ZDHHC5 ZFAND5 ZFAND6 ZFP82 ZMAT2 ZMYND11 ZNF175 ZNF189 ZNF200 ZNF222 ZNF235 ZNF276 ZNF280C ZNF284 ZNF296 ZNF333 ZNF383 ZNF395 ZNF440 ZNF490 ZNF514 ZNF516 ZNF518A ZNF518B ZNF580 ZNF587 ZNF587B ZNF598 ZNF611 ZNF670 ZNF672 ZNF689 ZNF701 ZNF721 ZNF785 ZNF830 ZNF850 ZNFX1 ZNHIT3

Column: peerj-04-2775-s003.xlsx-Sheet1-Column1; peerj-04-2775-s003.xlsx-Sheet1-Column4; peerj-04-2775-s003.xlsx-Sheet1-Column7; peerj-04-2775-s003.xlsx-Sheet1-Column10; peerj-04-2775-s003.xlsx-Sheet1-Column13; and 1 more
Caption: the networks. The list of all nodes and their centrality measurements are prepared in **Tables S3**  Six centrality measures for nodes in CSF QQPPI networks  Click here for additional data file
Genes (1372): A2M AAMDC ABCA1 ABHD16A ABI3 ABLIM1 ACAA1 ACP3 ACVR1B ACVR2A ADAM22 ADAM8 ADAMTS10 ADAMTS7 ADAMTSL4 ADAP2 ADH1B ADPRS ADRB1 AFG2A AGPAT2 AGRN AIM2 AIP AK9 AKAP8L AKAP9 ALDH2 ALDH7A1 ALOX5 ANAPC5 ANAPC7 ANGPTL4 ANKRD27 ANXA2 ANXA5 AP1AR AP1B1 AP4M1 APBB3 APC2 APLN APLP2 APMAP APOBEC3B APOBEC3G APOC2 APOD APOE APOL1 APOL6 APPBP2 ARAP1 AREG ARF4 ARG2 ARHGAP15 ARHGAP18 ARHGAP21 ARHGAP32 ARHGAP33 ARHGDIB ARHGEF10L ARHGEF11 ARHGEF12 ARHGEF5 ARIH1 ARL2 ARL4D ARRB1 ARRB2 ARSA ASAH1 ASAP1 ASF1A ASL ASPH ASRGL1 ATAD2 ATAD3C ATF3 ATF7IP ATG16L1 ATG16L2 ATG2B ATG5 ATM ATOSA ATOSB ATP1B1 ATP2A3 ATP5ME ATP6V1D ATR ATRX ATXN1 AURKA AURKAIP1 AURKC AVPI1 AXL B3GALT4 B4GALT3 BACE1 BAIAP2 BAMBI BASP1 BATF BATF2 BCAS3 BCL2 BCL2L13 BCL3 BCL6 BEND7 BGN BHLHE41 BICD1 BID BIRC3 BLK BLM BLTP1 BMF BMP2K BNIP3L BORCS8 BRAP BRK1 BRME1 BSG BTN3A3 BUB1 BUB1B C1QA C1QB C1QBP C1QC C2 C3 C8orf33 C9orf72 CACNA1H CACNA1I CAMSAP2 CARD10 CARD14 CARD9 CASK CASP3 CASP8AP2 CASP9 CATSPER1 CAV1 CAVIN2 CBFA2T3 CBLB CBS CBX3 CBX5 CBX6 CCDC186 CCDC69 CCDC8 CCDC86 CCDC88A CCDC9 CCDC91 CCL16 CCL4 CCL8 CCNA2 CCNB1 CCNB2 CCND1 CCND3 CCNY CCR1 CCR10 CCT8 CD14 CD19 CD24 CD244 CD300LB CD33 CD40 CD55 CD63 CD79A CD83 CD9 CD93 CDA CDAN1 CDC42EP4 CDC45 CDCA2 CDCA5 CDH15 CDIP1 CDK1 CDK15 CDK2AP1 CDK5 CDKN1A CDKN2A CDKN3 CDR2 CDS2 CDX1 CEACAM1 CEBPA CEBPB CEBPD CEBPE CELF3 CELSR3 CENPE CENPF CEP55 CEP70 CEP78 CFB CHCHD3 CHCHD6 CHEK1 CHLSN CHN2 CHP1 CIMAP1D CITED2 CKS1B CKS2 CLEC4F CLEC7A CLINT1 CLK3 CLNS1A CNST CNTFR COA1 COL8A2 COMMD4 COPE COPRS CORO1C CPAP CPEB3 CPEB4 CPNE6 CPNE8 CPSF2 CRADD CREB3 CREB3L2 CREB5 CREM CRMP1 CSAD CSF1R CST3 CSTA CTBP2 CTDSPL CTH CTNNA1 CTNNB1 CTNNBIP1 CTSB CTSL CTSV CTTNBP2 CTTNBP2NL CTU2 CUEDC1 CUX1 CWC15 CXCL1 CXCL12 CXCL2 CXCL8 CYBB CYFIP1 CYP27A1 CYP2C9 CYTH3 D2HGDH DAB2 DAG1 DALRD3 DAPK1 DBF4B DBI DCTD DDAH2 DDX27 DDX54 DEPTOR DERL1 DFFA DGKE DHX37 DHX9 DIS3 DLG4 DLGAP1 DLGAP5 DMD DMTN DNAJB11 DNAJB12 DOCK1 DOCK2 DOCK4 DOCK5 DOCK8 DOK1 DPYSL2 DRP2 DSC2 DSN1 DST DSTYK DTNA DTNB DTX1 DUSP1 DUSP23 DUSP3 DUSP6 DUSP9 DVL1 DYNLT3 DYRK1A DYRK1B DZIP3 E2F2 E2F5 E2F8 EAF2 EBF1 ECH1 ECT2 EDA EED EEF1D EFEMP2 EFHD2 EGR1 EID3 EIF2AK3 EIF3F EIF4B EIF4G1 ELAVL3 ELK1 ELL2 ELOC ELP4 EMILIN1 EML4 EMP1 ENG ENO3 ENPP1 ENTPD4 ENTPD6 EPAS1 EPB41L2 EPB41L3 EPHB6 EPHX2 EPN1 EPS8 ERAP1 ERCC6L2 ERG28 ERLEC1 ERO1B ESR1 ETV4 ETV5 ETV7 EVI5 EXOC4 EXOSC8 EZH2 F13A1 FABP3 FAIM FAM20C FAM219A FAM3A FAM3C FAM91A1 FANCG FANCI FARP1 FAS FBLN1 FBXL12 FBXO11 FBXO32 FBXO5 FCER1A FCGR2A FCGR2B FCN1 FCN2 FEN1 FER FERMT2 FERMT3 FGR FHIT FHL3 FHOD1 FKBP6 FLI1 FLNB FLOT1 FN1 FNTB FOS FOSL2 FOXN3 FOXO3 FOXO4 FOXP3 FRA10AC1 FRAT1 FSCN1 FSTL3 FTH1 FUBP3 FUCA1 FURIN FUS FXR1 FXR2 FZD8 GAB2 GABARAPL1 GADD45B GALK1 GAS6 GAS7 GATA2 GATAD2B GCA GCSAM GFPT1 GFUS GGT1 GIPC1 GLCCI1 GLI1 GLI3 GLRA2 GLRX GLUL GMDS GMNN GNA12 GNAQ GNB4 GNB5 GNG5 GOLGA2 GOLGA3 GOLM1 GORASP2 GP6 GPHN GPRC5C GPS2 GPX7 GRAMD1A GRAMD2B GRIK5 GRIN1 GRIN2A GRN GSK3A GSN GSTCD GSTO1 GTF3C1 GTF3C3 GUCY1A1 GUSB H1-0 H1-2 H2AC18 H2BC5 H3-3A HADHB HAUS1 HAVCR2 HBS1L HCK HDAC10 HDAC11 HDAC7 HDGF HELB HERC5 HERPUD1 HEY1 HEYL HGF HID1 HIF1A HIF3A HJURP HK1 HK3 HLA-DPB1 HLX HMMR HMOX1 HNF4A HNRNPH1 HNRNPL HOMER1 HOMER3 HOXB5 HOXB9 HP HRK HSBP1 HSD17B14 HSH2D HSP90B1 HSPA13 HSPA6 HSPD1 HTRA1 HYAL2 ICAM4 ID2 IDE IDH3A IER3 IFIT2 IFNAR1 IFNGR1 IFNGR2 IGF2BP1 IGF2BP3 IGFBP7 IGSF21 IKBIP IKBKG IKZF2 IL13RA1 IL17RA IL18 IL1A IL1B IL1R1 IL1R2 IL1RN IL23A IL2RG IL32 IL34 IL3RA IL6ST ILF2 IMPA2 IMPDH1 INHBA INPPL1 INSR INTS14 INTS15 INTS3 INTS6 IP6K2 IPO9 IQCB1 IQGAP3 IRAG2 IRAK2 IRAK3 IRAK4 IRF5 IRS2 ITGA4 ITGAM ITGAX ITGB3 ITGB5 ITPKB ITSN1 JAK1 JAM2 JARID2 JCHAIN JDP2 JUNB JUND JUP KANK2 KBTBD4 KCNAB1 KCNIP3 KCNQ1 KCTD12 KCTD15 KCTD20 KDM8 KHDRBS3 KIAA0930 KIAA1958 KIF13A KIF13B KIF15 KIF2A KIF3B KIFC2 KIFC3 KLF11 KLF3 KLHL5 KLK9 KMT2A KMT5C KNL1 L3MBTL1 LAD1 LAMA5 LAMB2 LAMC3 LAMP1 LAMTOR2 LANCL1 LAT2 LATS2 LAX1 LBP LCK LEF1 LGALS9 LGMN LIF LIG3 LMNA LMO2 LNX1 LOXL3 LPCAT2 LRCH3 LRCH4 LRG1 LRP1 LRP6 LRR1 LRRC74A LRSAM1 LSM7 LST1 LTA LTBR LTK LY86 LYN LYZ LZTFL1 MACO1 MAD2L1 MAFB MAFG MAGOH MALSU1 MAN1A2 MAP2K1 MAP2K6 MAP3K11 MAP3K20 MAP3K8 MAP4K2 MAPK8IP2 MAPK8IP3 MAPKAPK3 MAPRE3 MARCHF7 MARCKS MARVELD2 MASP1 MATR3 MAZ MBD2 MBD4 MBIP MCL1 MCM4 MCM7 MCPH1 MCRS1 MED17 MED6 MEF2A MEF2C MEOX1 MEST METTL15 METTL18 MEX3C MIA2 MIDN MIF MIIP MITF MKI67 MKNK1 MLLT10 MNDA MOB1B MOCS2 MON2 MORF4L2 MPEG1 MPHOSPH9 MPP1 MPP3 MPPED1 MPZL2 MRAS MRPL28 MRPL48 MRPS31 MRPS5 MRPS7 MRTFB MRTO4 MS4A1 MS4A7 MSH6 MSR1 MT2A MTFR2 MTMR10 MTOR MUC1 MVB12B MVP MYB MYDGF MYH10 MYH11 MYO10 MYOG MZT1 NAA10 NAMPT NASP NCAPG NCAPH NCF2 NCKAP5 NCKIPSD NCOA3 NCOR2 NDRG1 NDRG2 NEK2 NEK6 NEO1 NFATC4 NFE2L2 NFKB2 NFKBIL1 NGF NIN NLRC4 NLRP12 NLRP3 NLRP7 NME1 NNT NOC2L NOC3L NOD2 NOL4L NOL9 NOLC1 NONO NOP53 NOTCH2 NOXA1 NPL NPM3 NR4A1 NRARP NRP1 NSA2 NSD2 NSMCE3 NSMCE4A NTAQ1 NTRK3 NUAK1 NUCB2 NUDT3 NUF2 NUP42 NUPR1 NUSAP1 OAS2 OCRL OGDH OGT OLA1 ORC2 ORC5 OSBPL10 OSBPL1A OSM OSTC OTUB1 OTUD1 OVGP1 OXSR1 P4HA1 P4HB PA2G4 PAFAH1B3 PAICS PALD1 PALLD PARD6B PARP11 PAWR PAX5 PAX8 PAXBP1 PAXIP1 PBK PBLD PCBD2 PCBP4 PCDH1 PCED1A PCGF2 PCID2 PCYT2 PDE6D PDE9A PDGFB PDGFC PDGFRB PDIA4 PDIA6 PDK1 PDK2 PDLIM7 PEA15 PECAM1 PELI2 PER3 PFDN1 PFKFB2 PFKFB3 PHC2 PHC3 PHETA1 PHF8 PHPT1 PHRF1 PID1 PIGQ PIGR PIK3AP1 PIK3CD PINK1 PIP5K1B PKIA PKIG PKP3 PLA2G4A PLA2G7 PLAU PLAUR PLD2 PLEC PLEKHA4 PLEKHJ1 PLK4 PLOD1 PLSCR1 PLXDC2 PLXNB2 PLXND1 PNPLA2 PNRC2 POLB POM121 PPARD PPIA PPIE PPP1CA PPP1CB PPP1R26 PPP1R7 PPP1R8 PPP1R9A PPP2R5B PPP3CA PPT1 PRAF2 PRAM1 PRDX1 PRDX4 PRDX6 PRKACA PRKAR2B PROC PRR5L PRRC2A PRRG4 PRTFDC1 PSAP PSAT1 PSD PSENEN PSMA3 PSMB1 PSMB3 PSMB9 PSMD7 PSME1 PSME3IP1 PTAFR PTBP1 PTGFRN PTGS2 PTK2 PTMS PTPA PTPN11 PTPN22 PTPRC PTPRE PTPRO PTTG1IP PTX3 PWWP2B PYHIN1 QKI QTGAL R3HDM2 RAB11A RAB11B RAB13 RAB31 RAB3D RAB5A RAB6A RAB7A RABAC1 RABEP1 RABGAP1L RAC1 RAC2 RACGAP1 RAD17 RAD21 RAD51B RAD54L RAI1 RALGPS2 RANBP9 RASAL2 RASAL3 RASSF2 RASSF4 RASSF8 RAVER1 RB1 RBBP4 RBFOX1 RBM26 RBM28 RBM5 RBMS2 RBPJ RCC1 RCC2 RCN2 RCOR2 REEP4 REPS2 RFXAP RGS12 RGS2 RHEB RHOB RHOJ RHOU RHPN1 RICTOR RIF1 RIN1 RIN2 RIN3 RIOK2 RIPK2 RMI2 RND3 RNF113A RNF126 RNF135 RNF144B RNF213 ROBO3 ROPN1 RPA2 RPAP3 RPL10L RPL27A RPL38 RPLP0 RPLP2 RPP14 RPP25 RPRD1A RPS11 RPS16 RPS21 RPS27 RPS5 RRAGB RRAS2 RRM2 RRM2B RTCB RTN1 RTN4 RUBCN RXRA RYR1 S100A10 S100A8 SAMD1 SAMD4A SAT1 SBF2 SCAI SCMH1 SCML1 SCN5A SCRN1 SDC1 SDCBP SEC11A SEC24A SEC24D SEC61A1 SEC61B SEL1L SELENBP1 SELENOS SELL SEPTIN8 SEPTIN9 SERPINB13 SERPING1 SERTAD3 SET SETD1A SETD3 SETD7 SETX SEZ6L2 SFN SFTPD SFXN1 SGK1 SGTA SH3BP1 SH3BP2 SH3BP4 SH3RF3 SHCBP1 SHMT2 SHROOM1 SHTN1 SIGLEC5 SIGLEC7 SIPA1L2 SKAP2 SKIC3 SLAMF7 SLC15A3 SLC1A3 SLC22A6 SLC29A2 SLC35F6 SLC35H1 SLC38A1 SLC39A14 SLC39A7 SLC3A2 SLC4A1AP SLC4A4 SLC50A1 SLC7A5 SMAD1 SMAD9 SMARCC1 SMC4 SMC5 SMC6 SMCHD1 SMIM3 SMO SNAPC3 SNCA SNRPF SNX7 SNX8 SNX9 SOCS6 SOD2 SOD3 SORT1 SOX5 SPAG5 SPARC SPATS2 SPC25 SPDL1 SPECC1L SPHK1 SPIRE1 SPOCD1 SPON1 SPP1 SPRED1 SPRY2 SPTB SREBF2 SRPK1 SSR2 SSR4 SSX3 ST14 STAB1 STAMBPL1 STAP1 STARD13 STEAP3 STIL STK11 STK11IP STK3 STK38 STK38L STK4 STK40 STOM STON2 STRBP STT3B STX11 STX12 STX17 STX7 SUB1 SUFU SUMO2 SUOX SVEP1 SYNE2 SYNRG SYT17 TAF12 TAL1 TAP2 TBC1D23 TBC1D7 TBL1X TBX4 TCAP TCEAL1 TCEAL4 TCERG1 TCF20 TCHP TEAD2 TECR TEK TENT4B TENT5A TENT5C TERT TESC TEX10 TEX11 TFG TFPT TGFA TGFB2 TGFBI TGFBR1 THBD THRAP3 THRB TIFA TIMM17A TIMP2 TK1 TLE1 TLN2 TLR1 TLR2 TLR3 TLR4 TLR5 TLR7 TLR8 TMEM37 TMEM51 TMEM59 TNF TNFRSF10B TNFRSF10C TNFRSF1A TNFRSF1B TNFRSF21 TNK2 TNPO2 TNS3 TNS4 TOB1 TOM1 TONSL TOP2A TOPORS TPCN1 TPPP TPX2 TRAF3IP2 TRAK1 TRAM1 TREM1 TRIB1 TRIM17 TRIM33 TRIM36 TRIM47 TRIM52 TRIM8 TRIOBP TRIP13 TRPM6 TRRAP TSACC TSGA10 TSPAN4 TTC7A TTF2 TTN TUBA1A TUBA1B TUBA1C TUBB2A TUBB6 TUBG1 TUT4 TWSG1 TXN TXN2 TXNDC11 TYROBP UACA UBASH3A UBE2C UBE2E2 UBE2J1 UBE2L6 UBE2S UBE2T UBL4A UBXN2A UBXN4 UCHL5 ULK1 UNC5B UNG UPK3A URB1 URI1 URM1 USE1 USF2 USP14 USP32 USPL1 VAMP7 VANGL1 VAV2 VCAN VCP VEGFA VPS37C VPS4A VSIG4 VSIR VSTM2L VWF WAS WBP11 WBP2 WDFY3 WDR20 WDR24 WEE1 WIPI2 WNK1 WNK2 WNT7B WRAP73 WSB2 WWP2 XBP1 XIAP XPO7 XRCC5 YBX1 YBX3 YME1L1 YPEL3 YTHDF1 YTHDF2 YWHAG ZBP1 ZBTB22 ZBTB38 ZBTB47 ZC3H12C ZC3H18 ZCCHC7 ZDHHC21 ZEB2 ZFP1 ZFP36 ZFP64 ZFP82 ZFR ZMIZ2 ZMYM6 ZNF106 ZNF185 ZNF205 ZNF264 ZNF277 ZNF331 ZNF446 ZNF516 ZNF587 ZNF646 ZNF687 ZNF703 ZNF804A ZNF839 ZSCAN26 ZSWIM8 ZWINT
